Gene lists read by software from the paper's tables and supplementary files (Rummagene). Names were converted to human gene symbols, whatever the organism studied; row order is not kept.

Genes (98): HLA-F C11orf97 OAZ1 MSH3 CCDC86 CPPED1 DHODH SIRT1 GIMAP6 CLTA PNMA8A NUP153 AIPL1 ANXA8 C11orf98 SH3GL1 BORCS8 HAUS8 RIPPLY2 GRIPAP1 CNN1 ATP5ME DYNC2H1 SLC25A31 PDGFB EVC GTF3C5 STX4 SGTA HOXC10 COG3 LOX PCDH10 TMEM87A PURG DRC4 KRT6A ASPM VPS13A PTGES3L-AARSD1 MEDAG TTLL9 BEX4 PID1 GRIA2 NTMT1 RABL2A SLC4A4 DNAJB1 DRAP1 CNN2 YBX3 UCK1 CENPS-CORT YME1L1 NCALD KHDC3L RBM8A SPATA33 RBMXL3 ANO3 CD302 VPS13C GLRB GOLM1 ABCA13 MAP2K7 RPL19 ASAP3 MBP GAS7 RPL35 FCMR TMEM242 ECE1 EYS ATCAY RANBP2 DMKN SZRD1 PHACTR3 BOD1 SHOX2 FAM107A CALM3 SPARC CRYGN USF2 SMARCD3 PRM2 VEGFA EDF1 LRP1B TRIAP1 FSIP2 FGF8 TMCC2 ZNF292
Column: 12859_2023_5182_MOESM1_ESM.docx-0-Gene_name
Caption: performance of the model on suspected deafness-related genes, we analyzed and scored the remaining **1**  Additional file 1. Top 100 predictions of the cascaded BPNN model

Genes (19): NUP153 GAS7 CD302 SLC25A31 CPPED1 GLRB SGTA CNN1 ANO3 RABL2A FSIP2 TMEM242 COG3 YME1L1 MEDAG TTLL9 CENPS-CORT YBX3 GRIA2
Column: 12859_2023_Article_5182.nxml--Gene_names
Caption: Test bench 3 was used to further explore our model. The remaining 1**7**  Top 20 genes predicted by our cascaded BPNN modelFSIP2SLC25A31GLRBMEDAGANO3NUP153CENPS-CORTCD302YME1L1COG3TMEM242GAS7CNN1TTLL9SGTARABL2AGRIA2CPPED1YBX3

Paper: PMC9942297
